Paper: PMC7062854 (part 1 of 2)
Source: Rummagene, which extracts columns of genes from supplementary tables. Genes are given as human symbols even where the study used another organism, and not in the table's order.

Column: 41467_2020_15003_MOESM8_ESM.xlsx-RI-Ensembl_Gene_ID
Caption: Supplementary Data 5
Genes (2426): LIMS2, CIBAR1, COASY, NUCB1, SGSM2, ABHD17A, UHMK1, SPTAN1, TRAPPC2L, SRP14, YPEL4, ZNF266, DDIT3, CAMKV, ADGRF1, ANKZF1, FAM50A, CFB, MLKL, PIK3CD, GRN, DHX57, ACD, PLXNB2, SLC10A3, NECAP1, BOC, WDR45, NDUFS2, IFT88, MRPL20, BTN3A2, DRAP1, NDUFA10, CELSR3, WRAP53, CARD9, CEP95, DNMT1, FSAF1, RPS16, ITGB6, FHIP2B, SLC43A2, MRPS7, ARL16, CDC40, ZNF226, INVS, ZMYND15, CHRNB1, LIME1, AXIN1, PTGS2, FBRSL1, PARP9, SMYD2, SLC22A23, GPS1, ZSWIM7, WDTC1, PRPF40B, ULK3, C14orf93, KIAA1217, BMAL1, PARP1, GSDMD, PLEKHG4, PKN1, MFSD2A, FRMD5, LCK, NACA, POLR2G, SMARCC2, ATP1A3, BRD2, METTL23, PFKM, ASXL1, BDNF, E4F1, CTSF, METTL25B, RNF25, MYL3, KRTCAP2, FAM174C, RPL37A, PXDN, TSLIG3C, HAUS7, ABCG4, SAMD4A, TCEA2, CCDC14, PHPT1, PEAR1, DENND6B, THOP1, CD14, ZNF213, P2RX4, AP3D1, MARCHF6, BCL3, STUB1, STAB1, FGG, MFSD2B, OST4, ELOB, HSDL1, FBXW5, DRC12, TFPI, MSL1, NIT2, TCF3, KAT8, CPT1B, G6PC3, MTA2, GALT, MYRF, PCBP2, CNBP, CSF1, FAHD2B, PML, HSH2D, EDAR, ZWINT, CPLANE1, HAUS5, TAPBPL, NAT9, HDAC10, COG4, PMFBP1, XPNPEP1, CMYA5, CYP4F12, DLG3, PISD, ALDH4A1, EME2, DECR2, GRIP2, MAPK12, TMEM175, KLRK1, TREH, EHMT2, ZFP69B, RPL30, STAT6, FLNA, FAABTP, OSBPL7, PHF1, VMA12, DCAF11, OSCAR, DPP9, CPSF1, NUBP2, LEMD2, CARMIL3, MCM9, OPLAH, STIL, MKNK2, RANBP1, HSD11B1L, VPS13D, PRRC2A, CLEC2D, RBM25, MYBBP1A, CHD9, TNNT2, USP11, MRPS18A, GAK, ZNF311, IFT22, RPS6KC1, CPNE3, DAZAP2, HSF1, HPN, RPS6KB2, WBP1, PADI2, TMEM94, PTP4A3, IRAK1, HAX1, HAVCR1, STX10, NT5DC2, TCOF1, MMP11, ANKRD52, ADARB1, DHX8, TAP1, IL17RC, HSPA9, KCNAB3, IDI1, CPSF7, NECAB3, CARMIL2, GTF2H4, SF3A2, AQR, BTNL9, COQ8B, MANSC1, DAPK1, ATG16L1, WDR81, FCSK, USP16, SLC2A4RG, ACTMAP, PSMB9, NPTX1, HDGF, CRIP2, KDM2B, NID2, DNAJB12, GDI2, NLRP2, ASTN2, GALK1, SYNE4, TONSL, TMEM191C, RPL13A, PPP2R1B, LIG3, INTS3, CCNP, ZNF598, MMS19, RNF123, JMJD7-PLA2G4B, GTPBP3, EIF4G2, CLPTM1L, PLPP5, PCYT1A, COX7C, PNPT1, CDK20, EPN2, ANAPC4, PTTG1, GSDMB, DBNL, CRB3, PNPLA6, MTA1, CDK16, MOCS2, HLA-F, VARS2, NDUFS7, SYTL1, RPS21, USE1, HNRNPH1, CALCOCO1, GSTP1, MLST8, NCAPD2, KATNBL1, HOOK2, SLC37A4, FBL, TRIM31, LDAF1, CYTH2, EIF5A, TUBGCP6, ACTG1, CASP2, CYP4F2, ALDOA, ST7L, LY6K, DNM1, ABL2, DPP7, SLC25A30, SNCB, ZGPAT, TRIM41, HEXA, RNF44, CFAP69, HIP1R, HSF4, ARFGAP1, MAP1LC3A, ARRDC1, QKI, CDK2, OXA1L, WDR46, MCM7, ILF3, MBD6, BAIAP3, SLC35B1, MAD2L2, ITSN1, NECAP2, PRC1, STEAP2, RASSF7, CLU, BUD23, SLC35A5, SELENOM, PELP1, RUVBL2, LTBR, SUPT6H, MED25, DHX37, ESYT3, CCT6B, CD247, DPF1, PSMC3IP, UGP2, CENPV, RAD52, CNTROB, IFT140, WDR62, IQSEC2, UBE2T, SHKBP1, MRPS22, TYROBP, DGCR8, MYO9B, DENND5A, TNS2, FXYD1, TINAGL1, CCDC28B, MROH1, ZNF333, USP42, FUS, APEX1, ACAD8, RANGRF, ZNF789, ATG4B, JTB, DCAF13, GTF2F1, CFAP410, GPAA1, RRP12, FANCI, YIF1B, H2AZ1, PLEKHA1, RBM19, PCDHA13, AFTPH, PHF6, TRIM6, PTPRF, E2F4, PSMD2, GTF3C2, CXXC1, CLEC16A, NCF4, CEP192, RPS3, GTF3C1, COL1A1, HYI, SGSM3, COPG1, ELMOD3, RPRD1A, HDAC1, FLII, RPL31, CDCA3, SUN2, DUS3L, GMPPB, NELFE, MATR3, TMEM116, CHRD, PDE4A, NOL11, MPDZ, PGAP2, SASS6, TOPBP1, COG2, SLC9A5, SCYL1, NCK1, NDEL1, CHD2, NOSIP, ZNF419, STARD9, HIRIP3, RETREG2, GUK1, RINL, NSMF, MYL6B, ZFC3H1, IFT80, RPS27, MAP3K6, NCF1, GMPR2, CCDC90B, NOMO1, NOC3L, FBXO9, TAF1C, RGL2, POLR3GL, DHPS, ARHGEF39, GRB7, ZDHHC5, BDH2, TRABD, DOCK6, ABCA7, PDE4DIP, NFATC4, COMTD1, HGS, HMGXB3, ANKRD36B, GNPTG, SCARB1, RELT, AKR1B1, MAPK8IP3, CACNA2D3, RPS6KL1, TRNAU1AP, RPL12, BRPF1, TMEM218, FGFR1, PWP2, CDIPT, CCDC88B, RNF19A, CYP27B1, NMT2, REXO2, CCNK, CFAP298, FN1, L3MBTL1, APEH, TMEM33, STRN4, COMMD7, NR2C2, PPP1CA, CTU2, CCDC159, UBE2D3, IFT122, PTPRM, XPOT, GATD3, NONO, EDC4, MEGF6, NF2, RGP1, SPAG5, TRMT2B, TUBGCP4, UQCRQ, NAA10, TIMM17B, PITRM1, MMAB, GPX4, AMZ2, MAT2B, ACRV1, CWC15, TGOLN2, SNRPE, SLC25A11, RPS28, NDUFB10, CD276, NDRG4, ASL, UNC13D, HERC5, PSMD4, RBM5, SPRYD3, DGKZ, DEF8, HTT, CALM3, CFAP70, RALGDS, VPS33B, KLHDC2, MUTYH, TOX4, MAPK3, ZDHHC23, NR2C2AP, THADA, PPM1J, MTCH1, HPD, TAB3, GIT1, MCM10, ITGB1BP1, NUP35, SPEG, DMTN, IZUMO4, SETD6, GFUS, RNF213, MED17, SCLY, DGKA, PREB, ZZZ3, PTCH1, FBXO27, AAAS, SLC2A3, ERBB2, MAN2A2, METTL2B, GMPPA, IBTK, MPP2, AGER, DTX3, CCDC24, INTS6, C1QTNF6, EZH2, ARHGEF4, SMIM43, SEPTIN3, IRF5, CLTCL1, ALDH3A2, SH3BP2, NELFCD, CIAO1, STRA6, DUSP28, INO80E, TANC1, STAG3, PHAF1, NPHP1, MAP3K7, TMEM98, NAGA, CLK3, RAN, IFT172, NSUN5, PTMA, SMTN, NPRL2, C2CD2L, DDX19A, KIF18B, RBCK1, CARD19, GBA1, HYOU1, RPL7A, NAGK, PER1, MYO18A, WDR55, TPR, MOB2, USHBP1, DRC4, PTPN6, NOTUM, ZNF76, RRM2, TIAL1, CIZ1, PPME1, EFTUD2, ACAA1, HMGN2, SEMA3B, RAB4B, PRIM1, PFKL, USP5, RPGR, NDUFAF7, CCDC180, B3GAT1, OSGEP, SLC4A2, WDR83, GRSF1, TUBA1B, TRMT112, ELMO2, ACVR2B, PLD3, IPO4, RPS27A, ARHGEF16, CAMKK1, AKT2, LMNA, SLC22A5, RPL4, EXOSC9, ANXA6, EFCAB7, FIBP, EBF4, PSMC1, LLGL2, SLC3A2, UFD1, RREB1, ENOSF1, PPP1R16A, MGAT4B, BTBD3, STOML2, CHD6, RPS9, RFNG, TRA2A, RAPGEF3, CCPG1, POR, TNFRSF4, MBD1, HLA-DMA, LIN37, SMC4, SDC3, DHRS13, RIOK3, PIP5KL1, MICAL1, GPAT4, KLF6, GIGYF1, PACS2, ZSCAN25, PSMB8, YJU2B, SHMT2, COP1, PHF20L1, NEK9, HLA-C, PDXDC1, RMND5B, PAQR6, GABARAPL1, CNNM3, SORBS3, PAN2, RBM6, NOL3, NUCLEOLIN, SCAMP2, CCNB2, PDCD6, KIZ, LGALS9, RAB3IP, TTC5, ADAM10, OCEL1, ALKBH2, ECI2, SKIL, CELF2, CLPP, AKR1C2, SLC2A11, AP1G1, DNAJB2, HARS1, NIT1, NPIPB4, DENND4C, BTN3A1, CSRP1, RPP21, CASKIN2, MRNIP, MUS81, KMT5C, MMS22L, THBS1, TRIP6, TM7SF2, CDCA7, SUOX, RECQL, LRRC51, PNCK, APBB1, GLG1, SEC14L1, SMAD3, RAB34, NME3, MLXIP, CREB3L4, GRHL1, ICOSLG, GTF2H2C, FXYD5, CEP164, GNB3, SLAIN2, DET1, SCN2A, HAGHL, CCDC78, ACP2, NPC1, ITFG2, PSMD12, CCNL2, WDR11, CCNDBP1, NCAPG2, CDH16, ZBTB21, COPS5, EXOC7, TFAP2A, PA2G4, LGALS4, EIF4G1, GPC1, B4GALNT4, CENPX, TOP3B, DCUN1D4, RANBP3, ZSWIM8, RSKR, CARS2, PKD1, SEMA4B, DCXR, RHBG, GAPDH, WDR97, RNF167, AGPAT4, NKTR, MTO1, STX18, PRODH, U2AF1, ALAD, MECR, MTG1, DRG2, ZNF446, PCNX2, SPATA7, UROD, RFX5, DCAF15, RHPN1, RBMX, MAT2A, TMEM147, OGFOD2, DPEP1, BCKDK, CDCA2, ARAP1, PSMD8, PPOX, ZFPL1, ARPC3, SFT2D1, TMEM138, COMMD4, P4HA2, DDX55, FCGRT, TRIM45, LTC4S, PPFIA3, EWSR1, PIANP, SUPT7L, ETV4, SOCS2, HMG20B, RPS18, CRELD1, USP14, TMEM107, UNC50, CD79A, EED, TCEAL4, CCDC107, KIF12, UNC119, SRSF1, LYSMD4, SPAG8, RPL8, TMEM41B, GNL3, ELP5, TNS1, EFEMP1, FDXR, ATXN7L2, TRMT13, SLC25A1, TMEM80, RPS6KB1, IL12A, DYNC1H1, BCL2L11, ZNF300, NAA25, NAALAD2, LAT, DCLRE1B, ARHGEF40, IQCK, ADHFE1, CPNE1, NUDT22, NUDT5, HK1, DDX56, ISCU, CTSA, LZTR1, FKBP2, FZD6, NOP16, NPR2, KLHL35, STMN1, QRICH1, SIMC1, DZIP3, IL32, MIIP, PLD2, TNFRSF14, PTK7, MAGOHB, PABPC4, STX4, MZF1, CCDC17, MRPL38, COL9A3, CEACAM19, OVGP1, TMEM106A, ILK, WDR19, LOC124900467, MAEA, CNOT3, WWP2, CNST, SYCP3, ZG16B, ZNF12, POP5, SSB, EIF3B, RPL18, PREX1, PICK1, TTC8, LRRC41, BRF1, WDR73, MROH6, PSMC4, MED16, CTC1, AAMP, PFAS, LRWD1, ECH1, HARS2, CD82, ZNF711, YBX3, PLCD1, EIF3D, ARHGAP35, PPP4C, SSRP1, HRAS, POMGNT1, ITIH4, TDG, UCHL1, CYP4F3, NAPSA, CTSW, PTBP1, STAT2, MTMR11, SEPTIN4, C1QTNF12, WHR1, ACTR3, RPL23, MDGA1, DOCK8, BHLHE40, CACNB3, ZNF74, NGLY1, MED23, SSX2IP, ITGA3, CERS4, KAT6B, TPCN1, QTRT1, GMFG, TMEM161A, ZKSCAN1, GBA2, EGFL8, PYCR1, MTUS1, MVD, EPS8L1, PCSK4, EPC1, TTC19, IFI30, GGA3, TMEM169, RPLP1, TSSC4, SARM1, SPATA20, TSEN2, MAP2K2, TGFBI, TSPAN4, SLC6A9, NAA40, DRC3, SERAC1, VARS1, HMBS, MAP3K12, TRAPPC6B, RAB26, PIGV, KDM3B, PPIA, ZNF317, MYO15B, HECTD3, FTSJ1, ENDOV, PLEKHG5, RPS27L, MAGED2, RASSF4, SIRT7, MAP4K2, P3H3, ZBTB35, PIP4P1, PHB2, IMP4, DCTN3, PSMB4, PDE4C, CCDC74A, CRHR1, NUDT17, RACK1, POGZ, CSTPP1, EIF2B4, RPL10A, TMEM120A, USP20, IMPDH1, MCF2L2, SHISA5, HMGN1, DDX3Y, PTCD3, TRIM22, NAPRT, RELB, EMD, HHLA2, SKIC3, TSLIG2, EPN3, TREX1, EIF2AK4, GLB1L3, CYB5R1, ARL2, KDM5D, FAM9B, TRAPPC13, BLTP2, LYPLA2, NSD1, COQ10A, SELENOS, RPS15A, ABCA2, EIF2A, HEMK2, ECHDC2, PLCB2, HDAC7, ARHGDIA, DHX38, WDR74, VPS16, GGT1, PLEKHH2, UBXN4, ZNF10, ANKHD1-EIF4EBP3, TRIM16, ITGAX, GTPBP4, C1orf159, CNPPD1, MICAL2, SSR4, PLXNB1, RNF40, ETV2, TMTC4, SIGMAR1, CXorf38, PODXL, ADGRB2, BAX, PMEL, WDR6, USP34, CSF3, TCF21, SUGP2, EPS8L2, PRMT2, CFAP119, ACBD4, CDC45, MACF1, BEST1, CUEDC1, SMPD4, R3HCC1, CBLB, MCRS1, GNB2, DENND2B, CREBRF, NAPEPLD, CASP1, RPL13, ARHGAP32, RELL2, THAP7, TNS3, BCLAF1, PPFIA4, MFN1, ELF3, CYP1A1, BTN3A3, AKT1, LONP1, TLCD3A, TSPAN31, RNF207, SAMD8, DPF2, GDPD2, ZNF593, AMT, CCDC125, CDC16, SLX4, MBTD1, PLK3, P3H1, ATG4D, ATG16L2, C8G, CAD, MYL6, MRRF, ERI1, SLC25A37, CLCN7, OTUB1, SHFL, NOP53, UNC45A, CFAP65, SLC52A1, TCF25, TACO1, INTS8, ABCC10, ADAM8, HSD17B4, ATP2A3, GRINA, BIRC3, RBM3, NOTCH4, GNG5, HNRNPC, PRPF31, IL17RB, MYO7A, PCK2, NIP7, CYB5D1, ECM1, PLEKHJ1, FAHD2A, MCM3AP, RAD23A, CEP170, DPH7, GPS2, ARL8A, INTS15, TBC1D20, FAM219B, FGD3, KIF22, C9orf72, ATPAF2, MARS1, PLEKHN1, NPY1R, CCDC88A, B2M, DHRS1, C8orf58, ATP6V1B2, TAF9B, WDR12, HAT1, RASAL1, MYOT, PROSER3, PCSK7, JMJD8, ABCB6, ABCG1, SNX15, ZMYM3, SNX22, NLK, CCDC136, ESPL1, TDRP, TRPM4, SGK1, KCNN4, CFAP20, UCK1, AP5Z1, INTS6L, MYD88, NADSYN1, SIPA1L1, PSMB10, CDC23, LSR, REX1BD, CACNA1G, CHCHD5, B9D1, TOGARAM2, UCKL1, ECSIT, ARL6IP4, ZSCAN2, TMEM208, LCN2, SRSF7, RPL9, NCOR2, PLSCR1, CCDC157, C1R, SLC47A2, MCOLN1, EFNA1, VWA7, RAD9A, SPHK1, SCHIP1, TGFB1I1, UBR1, ZNF3, LRRC46, CCDC57, RABL6, PRODH2, TMEM234, DENND4B, SRRM2, EPB41L2, SH3TC2, GPATCH2L, LDAH, ABCF3, HEXD, ROBO3, TM4SF5, SLC38A7, DCDC1, TRMT6, ZCCHC8, SPACA6, INPP5J, MYH7B, RPS11, NARF, RPL10, SPEF2, FAM131B, MORF4L1, NDUFV1, RNF181, SLFN13, TM4SF1, PYCR2, PSMA4, EML6, TRIM66, LIMD2, ING4, GPT, PAPOLG, DLG1, LGALS1, COMMD3, PQBP1, RSRC2, RWDD2B, USP21, CLMN, EXOSC8, YIF1A, CHD4, PABPC1, UBL5, ST3GAL1, IRF3, DALRD3, ALDH3A1, STRIP1, MAP4K1, VPS28, ANKRD54, DNASE1L3, HNRNPM, GMIP, SCARF1, P4HTM, RIOK1, IFT27, CLCN3, SRSF5, ABHD16A, POLE3, FSCN2, PI4KA, HNRNPH3, SCNN1D, ALKBH6, METTL4, DDX51, ASIC3, DPY19L3, DDX5, RPAIN, OLFML3, LDLRAP1, UBXN6, AZU1, SELENBP1, TRAF4, BAZ2A, UPK3B, CEP83, NKIRAS2, SETMAR, DNASE1, CDK4, CD151, DYRK1B, BBS2, PDHB, NEURL4, AP1G2, MSTO1, PRR11, PRRT3, TRIM69, CAPN12, NUP85, NFKBIA, ALDH3B1, DEDD, TTC31, ITGA7, MAPKBP1, ALS2CL, RASGRP4, RAB11FIP1, PCCB, HACL2, VIM, USF2, LGALS9C, DNAJA3, ZNF596, MXD3, RHBDF2, ARHGAP30, FADS3, COL7A1, VILL, CKB, OS9, ARID5A, SNRNP25, PRKAG1, CLK2, MLF2, CALB1, CRIP1, HID1, KATNB1, ADD1, SLC4A11, CENPT, CFH, SPSB3, CCT8, KRT18, ETHE1, BCS1L, RBBP7, TMC6, IQGAP3, B4GALNT3, PSRC1, CPT1C, HNRNPD, IFI16, TBK1, KCNC4, DDX47, NT5C3B, CD72, FTH1, RPS20, CREB3, CDC42SE1, UPF1, RMC1, LST1, VEPH1, GRIN2C, NCAPH2, PRAME, TRPT1, MITD1, SREK1, TAMM41, EXOSC2, PPP2R2A, BTF3, COL20A1, FDX2, PDGFC, TRAPPC4, GLYCTK, ADAMTS7, NAGPA, RSRP1, GADD45B, PRDM5, CD164, TRMT1, XRCC1, ATR, EME1, PGAP3, SYNE1, ILKAP, SNX16, SIRT6, CD36, ZNF232, SLC27A1, PDPR, RNPEPL1, C1orf35, CCHCR1, WDR90, SMARCE1, DBF4B, LZTFL1, NGDN, PRR5, IDH3B, MRPL4, TAFAZZIN, CHORDC1, NTRK1, GRM2, MAP2K7, SLC47A1, NPEPPS, ITSN2, FXR1, NSMCE1, CYP4V2, FYCO1, CARM1, CSAG1, ATOSB, ARHGAP27, FASTKD4, SH2D3A, DDX39B, PIN1, HNF1A, ATAT1, HMGA1, RCCD1, TP53, ARHGEF18, PTPN18, NUP160, SLC26A6, IFT43, SRPK3, YBX2, HELLS, FASTK, DYNC1I2, PRR14, SYT8, TSNAXIP1, YDJC, MFF, STK11, TUBA4A, SLC5A9, POT1, PRMT5, SLC41A3, DAP3, TKFC, ARMCX6, OBSL1, PKD2, PSMD13, LUC7L, SAFB, PSMD11, P2RX2, ACAD11, HSP90B1, EEF1A1, SLC38A9, ZC3H18, ANKMY1, SREBF1, TFAP4, AUP1, NCKAP5L, NEK8, KLHL21, CCER2, DGAT1, SBNO2, DERL2, SPAG4, MICALL2, PLPBP, FLOT1, ATXN2L, KCTD19, MCMDC2, KIAA1671, NR1H3, CYB5R5, MAGED1, PIDD1, CEP131, TJAP1, ZSCAN31, SMOX, TECR, MAPK7, NUDT16, TCF4, POGLUT2, YIPF3, RBM39, SYNE3, STRADA, RAB24, REPS1, LRCH4, MTF2, EML2, CACNA2D2, NAPA, IRF7, NUP54, SNRPA1, CD22, PNPLA7, COQ8A, ADAMTS1, LLGL1, GLYR1, CAMK2B, ZNF181, KRT8, CKAP2L, CAPN1, SHPRH, RNF214, DSN1, SELENOP, AACS, FAM241B, PHF12, TTC14, NLRP1, WDR24, RC3H2, LGI4, PIK3C2B, NHERF4, GBP3, NEMF, BRMS1, STAT5B, TBCA, MOV10, COPS3, BRAT1, TSEN54, GOLGA8B, HDAC3, PTPRO, TAF1D, ZBED11, NISCH, GET4, SMARCD3, ZFAND2B, RPS4X, ALDH1L1, SEPTIN7, TFR2, KAZN, METTL3, EIF1, KRT17, CAPN2, BRD9, SLC11A1, ROMO1, BECN1, TTC21A, TRIM27, PITPNM1, STXBP2, SAT2, UBE2V1, C6orf136, DLG5, OGT, OXSM, INTS11, TNFAIP2, CC2D1B, ATP13A2, SSR2, RUSC1, NPHP4, HSPG2, SNX21, CLK1, LPCAT3, DUT, APBB3, KCP, PAX6, SKIC2, RHOT2, CUTA, RNF220, ANAPC5, ERCC2, DDX11, PLXNB3, CEP350, COPS6, SLC25A3, CERS2, RIN1, DPH1, MED22, THOC6, PNP, PHF19, CDK11A, AKAP8L, WDR70, SLC17A9, RGL3, VASH2, DFFB, PPP1R12A, MAN2B1, MST1, VPS26C, CCS, NT5C, SEC14L2, POLR2I, DDX41, ZNF276, MRPL52, PPIL2, PEX1, CYB5A, DDX17, ADAM32, CD164L2, PIGO, TMEM52, FAH, GATD1, PFDN5, LDHD, HELZ2, ZNF438, AKR1C1, ZMYM5, PRPF39, EIF6, CD55, SLC17A3, AP4M1, APC2, FNBP1L, ASTE1, SDK1, ENO2, EML3, SSH3, CREBZF, KCNH2, NDUFS3, CIMAP3, BIRC5, RPL18A, L3MBTL2, LEMD3, HNRNPA1, ARMC10, DVL2, SLC25A45, TNK1, NCKIPSD, TPM3, C1D, CBS, SETDB1, TRIM28, LRRC57, PIEZO1, TSPAN1, CCAR2, ZNF691, KTN1, ORC2, DPAGT1, POLK, OGG1, GBP1, KRT80, DDX24, UQCRC1, SBF1, PSMC5, SYVN1, CHCHD7, NPHP3, GCDH, SCEL, NOL6, C1orf174, ERCC3, CDCA5, DNAJC11, ITGA5, FLNB, DNAH1, CENATAC, ORMDL1, TBL3, WRAP73, TBC1D25, OSGEPL1, NEIL1, FLAD1, PHKG2, F11R, SLC37A2, SULF2, PLA2G4B, TNFRSF25, RBM41, CHTF18, C21orf58, RPL3, HLA-DOB, ITGA10, DMAC2, STARD5, ARRDC2, ELAC2, SLC75A1, POLM, ALG10, KLHDC4, CD274, POLR1C, ARF5, ATF3, EOGT, PIGH, DUS1L, TRO, FAM86B1, ACADVL, BICD2, LSS, CHID1, NR1H2, LILRB5, BTBD19, FBF1, UBE2Q1, DHRS2, PNISR, CCDC150, CARD8, FNDC4, COX4I1, TLE5, CDK5RAP3, GORASP1, MAMDC4, TMX2, VDAC2, TRPV1, CSK, NFKBID, SF1, SF3B1, AHCY, NICN1, SLC35H1, CSNK1G2, TRIM33, GPATCH4, ZFYVE19, DXO, FBXW10B, NRBP2, SRA1, TMEM59L, EEIG1, PPP5C, PTPRS, TNFRSF10B, EFEMP2, ERBB3, H3-3B, STK40, TRPV6, CAPRIN2, ARAP3, ATP11A, DYNC1LI1, ASCC2, AASS, HCN3, UBXN11, VPS37A, FAM133B, MPPE1, PCYT2, NOL8, ANKS3, CLN3, CDC37, DGCR2, ANXA5, CRTC2, FCHSD1, RASL10A, TEPSIN, DOC2A, SYMPK, RPL28, TMEM141, GDPD3, B4GALT3, DYNLL1, MTMR1, HFE, FTSJ3, ATP5MC1, NR2C1, ITGB4, ANO7, NPAS2, MRPL55, PORCN, PPP1R35, CHTOP, GAS2L1, CPNE2, SLC33A2, ASZ1, RNH1, STK31, FAF2, SETD4, TCAIM, ADAMTS10, KRI1, CERKL, PPFIBP2, TPM1, GREP1, UBQLN1, CCDC183, KRT15, CLUH, ACTR10, RFC5, CRACR2B, FMNL1, STK16, ARF1, RPS7, TIMCC, PHF7, RPP30, NMRAL1, HTRA2, TSPYL2, PPM1M, OCIAD2, GSTK1, GGA2, STARD3NL, HLA-A, RBM45, SAP30BP, PIGS, CTPS1, EFHC1, PRR29, CLIC3, BPHL, SNAP23, POFUT2, ECEL1, ITGA2B, FAAH, OAZ1, DCTN1, VPS13B, NUP62, KDM3A, SEC31B, MOGS, PGAP1, EIF4A2, LFNG, NDRG2, ANKRD13D, PBXIP1, ATP13A1, TPRN, TMED9, A1BG, GLS2, RPL17, TUBA1A, FARSA, DDX27, CDK18, SLC29A1, NXF1, SLC2A6, PLSCR3, HLA-B, TMEM25, MOK, SLC25A35, SPEF1, MED12, EEF2KMT, MOSPD3, TROAP, PPM1F, SLU7, MLXIPL, SHC2, ZNF383, PRX, RGS2, EMG1, MCAM, U2AF1L4, RUNDC3A, CLK4, FBXO8, ABHD11, ARFGEF1, NARS1, N4BP2L2, SZT2, BMI1, XPO1, MXRA8, TEDC2, RABGGTB, KMT2D, LARP1B, SPOCD1, EIF3G, UBXN1, PTGES2, DPP3, PTPN21, ZMIZ2, RPS26, TRAF5, PDCD2L, MIF4GD, SFI1, ZDHHC13, ARHGAP4, DBN1, CANT1, BCKDHA, KLK2, GRK2, KANK1, ZNF7, MED8, KDM5C, DCAF7, F12, CYRIB, DNAJC4, SIDT2, CIAO3, REV1, LARGE2, ADCY3, AVIL, IFRD2, RLIG1, ACTR1B, POLR3C, HCFC1, SLC7A6, IFFO1, TIMM21, MPDU1, ESYT1, VWCE, ALPK1, IL1B, KLF4, PINK1, FZR1, MINK1, CRBN, FES, ACTB, ADM, GSAP, RPS2, LAMP1, RTF2, VPS52, RAVER1, SLC25A14, TSPAN17, SRRM1, CIRBP, ACCS, MEN1, REC8, ARHGAP26, POLRMT, UNC93B1, IDH3G, MANBA, ATG9A, NLRC5, LYPD3, FANK1, ADCY6, TPPP3, DMKN, ZNF692, TPP1, HPS4, ZBTB17, PRRG2, FXYD3, CHKB, PSMA1, PAXX, BRD1, DHX9, SEC13, ADGRD1, GON4L, TMEM150A, FAM135A, QARS1, ALDH16A1, CROCC, ZDHHC4, ILF2, WAC, TYMP, TLE2, BCO2, PLEKHG3, LMF2, SIRT2, KLF8, ARHGAP21, RAP1GAP, PLK2, ZNF160, CETN2, GALE, LPCAT4, TNRC6A, SLC39A9, DHRS4L2, STING1, RUFY1, PAF1, RGS11, CARS1, GNAS, SART1, GCA, TCIRG1, RRAS, RPL14, SLC52A2, NSG1, FBXL6, EFCAB12, ABCC5, SYNM, TRMU, EIF2B5, TBC1D10A, TUBB6, LRP1, EXOC3, TRAPPC11, PGGHG, ATP5F1D, MSRB1, RCHY1, UBA52, MKRN1, RAD54L2, MRPL28, DPM2, SLC25A39, ADCK5, PPIE, ZNF275, SAMD9L, ADA, SLC44A2, SUN1, PCBP4, BRD3OS, ZFYVE26, LTA4H, B4GALNT1, CSNK1D, PMM1, TPM2, PSME1, TINF2, PKD1L2, HDGFL2, NKAPD1, ANKRD13B, ABCD4, RHBDF1, NFE2L1, LMNTD2, GTPBP2, DNAJC2, EPHB6, SPIN2B, MRPL2, PHIP, PLPPR3, R3HDM4, STARD3, RNF126, CDK10, EGLN2, TRPM7, PTGR2, GSS, TMEM79, RGS12, KLC2, POMZP3, PILRB, ACAD9, PIAS3, TCF7, MLX, RELA, SLC12A4, MED13L, EIF4A1, AP3B2, CXCL3, RPL38, ANKRD11, PRP4K, RAB37, USP15, NME4, RPAP1, ANKRD28, NEDD1, ARHGAP33, DCTN2, ARSA, AMDHD2, JUP, CYP51A1, KMT2C, MED15, POU5F1, CAPG, HINT2, HCFC1R1, UAP1L1, SLC52A3, DDAH2, PLCD4, DDX39A, PDZD7, KRIT1, PLOD3, NOP2, ELOVL1, IL11RA, VAMP1, ZMYM2, AZIN2, HDAC6, THOC1, LZTS3, USP39, ZC3H14, POMT1, ABCB8, CCDC120, EEF1D, TMEM132A, RIN3, BAP1, CYBA, ISYNA1, BSDC1, SETD5, STX16, ZNF653, PDIA2, CHMP2A, MAN2C1, GPD2, RRP8, TIMELESS, VCP, CAPN10, SNX17, ZYX, OTUD5, TASOR2, IGSF9, DVL3, ZFAND1, NR4A2, RPLP0, NPIPA1, IMPDH2, RHOC, CUL9, RBM33, HERPUD2, SSBP4, ABTB1, RAD51D, ASPSCR1, TMEM91, CTDNEP1, APBA3, PCIF1, TMEM184A, ARMC5, SUSD2, SPINT2, DDX23, TMUB2, TLN2, MTX1, PPP1R8, POMT2, PNPLA2, EIF5, ABCC3, HSPE1, ZNF34, ITPRID2, MARF1, CD46, MAU2, RIPOR1, MAF1, MAP7D1, PDZD11, ZBTB10, CELSR2, DDR1, ADGRE5, NABP2, SLC5A6, MSLN, ZNF655, EXOSC10, ANXA4, MYO1G, KANSL2, IKBKB, VPS51, PRKCSH, COL9A2, POLL, SEC24C, DENND1C, PIH1D1, FLT4, NELL2, TTLL3, ANK3, DDX46, SCRIB, RABGGTA, GOLGA2, CCDC74B, TAF6, TATDN1, TRIP10, GLT8D1, PHLDB1, PPP1R12C, NSMAF, PNKP, NUP88, TTC23, S100A13, IDH3A, MIB2, ATF4, SEPTIN5, CYP3A5, HEMK1, COQ6, RPS15, PSME2, NUDT8, EIF3M, DNAI7, RMP64, HDLBP, AMBRA1, ATG13, P2RX6, SYNE2, THOC5, NUMA1, NBEAL2, LAMB2, RPSA, MPV17, GGH, SH3TC1, BBS1, ANO9, ADGRE2, MAP3K1, NF1, ZNF517, EPCAM, PIGQ, DDX18, SCART1, ARHGEF1, POLD1, XAB2, CCDC9B, TMEM222, AQP3, DNHD1, SLC20A1, METTL17, IRF9, MICU2, LMLN, UBA5, ATP6V0B, CORO1A, PLAGL1, GSTZ1, AKNA, TMEM259, MDP1, GTF2H2
